Paper: PMC11847374 (part 1 of 2)
Source: Rummagene, which extracts columns of genes from supplementary tables. Genes are given as human symbols even where the study used another organism, and not in the table's order.

Column: 12967_2025_6243_MOESM2_ESM.xlsx-table1Epithelial_C1_marker_gene-symbol
Genes (1047): A1BG, AAMDC, ABHD11, ABHD12, ABRACL, ACLY, ACSL5, ACTB, ACTG1, ACTN1, ACTN4, ACTR2, ADAM15, ADAM9, ADAR, ADGRF1, ADISSP, ADRM1, ADSS2, AGR2, AGRN, AHNAK, AHNAK2, AHR, AIMP2, AKAP12, AKR1C2, AKT1, AKT2, ALDOA, ALG3, AMIGO2, ANAPC11, ANGPTL4, ANKRD13D, ANKRD36C, ANPEP, ANXA11, ANXA2, AP2M1, AP2S1, AP3S1, APH1A, APOD, APP, AQP3, ARF5, ARHGAP29, ARL3, ARL6IP1, ARL8A, ARMC10, ARPC1A, ARPC1B, ARPC3, ARPC5, ARPC5L, ASAP1, ASS1, ATP1B1, ATP5F1E, ATP5MF, ATP5MG, ATP5MK, ATP5PD, ATP5PF, ATP6V0B, ATP6V1F, AURKAIP1, AVL9, AZIN1, B3GNT7, B4GALT2, BAIAP2L1, BASP1, BATF, BBLN, BCAP31, BCAS4, BCL2L1, BCL2L12, BCL7C, BCL9L, BID, BIN1, BIRC3, BIRC5, BOLA3, BOP1, BRK1, BSG, BZW1, BZW2, C19orf33, C1orf122, C1orf35, C4BPB, C6orf132, C8orf82, CACYBP, CALD1, CALM2, CALU, CAMK2G, CAMK2N1, CAMTA1, CAP1, CAPN12, CAPN2, CAPNS1, CAPZB, CARD19, CARHSP1, CAST, CBX1, CBX3, CCDC167, CCDC34, CCDC6, CCDC71L, CCDC85B, CCDC90B, CCL2, CCL20, CCM2, CCND1, CCNQ, CCT3, CCT5, CCT6A, CCZ1, CD151, CD24, CD2AP, CD47, CD7, CD9, CD99, CDC34, CDC42, CDC42EP5, CDCA7L, CDKN2A, CDKN2B, CEACAM5, CEACAM6, CENPW, CEP15, CERS6, CETN2, CFAP251, CFL1, CHCHD1, CHCHD2, CHLSN, CHMP4B, CHST15, CISD3, CKS1B, CLCF1, CLDN10, CLDN3, CLDN4, CLDN6, CLIC1, CLIC6, CLMN, CLPTM1L, CLSTN1, CLTA, CMSS1, CMTM3, CMTM7, CMTM8, CNIH4, CNN2, CNPY3, COA1, COA4, COA6, COA8, COL18A1, COL1A1, COL6A1, COL6A2, COMMD5, COMMD6, COMTD1, COPRS, COPS6, COPS9, CORO1B, COX6B1, COX6C, COXFA4L3, CPD, CPE, CRABP2, CREB5, CRELD2, CRIP1, CRIP2, CRLF1, CSNK2B, CST6, CSTB, CTBP2, CTHRC1, CTNNB1, CTNNBIP1, CTNND1, CTSB, CTSC, CTSD, CTSZ, CTTN, CWC15, CXCL1, CXCL14, CXCL8, CXXC5, CYB561, CYBC1, CYCS, CYP1B1, CYRIB, DAP, DAPP1, DBN1, DBNL, DCBLD2, DCTPP1, DCUN1D5, DDAH2, DDOST, DDX18, DEK, DGUOK, DHRS9, DNAJB11, DNAJB6, DNAJC12, DNAJC2, DNAJC9, DONSON, DPH3, DPYSL3, DRAP1, DSG2, DSP, DST, DTD1, DTX2, DTYMK, DUS1L, DUSP10, DUSP23, DUSP5, DYNLL1, DYNLRB1, ECE1, EDN1, EFHD2, EFNA4, EFNA5, EI24, EIF2AK1, EIF3B, EIF3K, EIF4EBP1, EIF6, ELOB, ELOC, EMP1, ENAH, ENC1, ENO1, ENY2, EPCAM, EPHB2, EPS8L1, EREG, ERGIC3, ERO1A, ESYT2, EVA1B, EXOSC4, FADD, FAM107B, FAM162A, FAM20C, FAM3B, FAM3C, FAM50A, FAM89B, FBL, FBXO32, FHL2, FIBP, FKBP10, FKBP1A, FKBP3, FKBP9, FN1, FNBP1L, FNDC3B, FSCN1, FSTL1, FTH1, FXYD5, G0S2, G6PD, GADD45A, GALNT1, GALNT6, GAPDH, GCLC, GCLM, GFUS, GGCT, GID8, GIPC1, GJA1, GLRX5, GLUL, GNA12, GNAI2, GNAS, GNB1, GNB2, GOLM1, GPCPD1, GPI, GPR87, GPS1, GPX4, GRHL1, GRINA, GRK2, GRN, GSTP1, GTF3A, GUK1, H1-0, H2AZ1, H2AZ2, H2BC5, H3-3A, H4C3, HDAC2, HDGF, HEBP2, HES4, HES6, HIKESHI, HINT2, HLA-A, HLA-B, HLA-C, HMG20B, HMGA1, HMGB2, HMGB3, HMGN1, HMGN2, HNRNPA2B1, HNRNPAB, HOMER3, HOXA10, HOXB7, HPRT1, HS3ST1, HSBP1L1, HSF1, HSP90AB1, HSPB1, HSPE1, HTATIP2, HTATSF1, ICMT, IDH2, IDS, IER3, IER5L, IFI27, IFI6, IFITM1, IFNGR2, IFT25, IFT57, IGF2BP2, IGFBP2, IGFBP3, IL13RA1, IL32, ILF2, INTS1, IRAK1, IRF7, IRS1, ISG15, ISOC2, ITGA2, ITGA3, ITGAV, ITGB1, ITGB1BP1, ITGB2, ITGB4, ITGB5, ITGB8, JOSD2, JPT1, JTB, JUP, KCNN4, KDELR2, KDELR3, KDM2A, KDR, KHDRBS1, KLHL7, KNOP1, KPNA2, KRAS, KRT10, KRT15, KRT16, KRT17, KRT18, KRT19, KRT23, KRT7, KRT8, KRT81, KRTCAP2, KTN1, LAD1, LAGE3, LAMB3, LAMC2, LAMP1, LAMTOR2, LASP1, LCN2, LDHA, LDHB, LFNG, LGALS1, LGALS3, LIMD2, LITAF, LRATD2, LRRC59, LSM14A, LSM2, LSM4, LSM5, LSM8, LSP1, LSR, LTBP1, LY6D, LY6E, LY6K, LY96, LYPLA2, MACC1, MACROH2A1, MAD2L2, MAF1, MAFK, MAGED1, MAL2, MALSU1, MAP3K13, MAP4K4, MARCKS, MARCKSL1, MB, MBOAT2, MBOAT7, MCRIP1, MCTS1, MDH2, MDK, MEA1, MED10, MELTF, MEST, MET, METTL26, METTL27, METTL5, METTL9, MEX3A, MEX3D, MGAT4B, MGMT, MICALL2, MICOS10, MICOS13, MIEN1, MIF, MIF4GD, MMD, MMP7, MOSPD3, MPLKIP, MROH6, MRPL11, MRPL12, MRPL13, MRPL17, MRPL20, MRPL21, MRPL3, MRPL36, MRPL55, MRPS12, MRPS15, MRPS16, MRPS21, MRPS26, MRPS34, MT-ATP6, MT-CO2, MT-CO3, MT-ND1, MT-ND2, MT-ND5, MT2A, MTA1, MTCH2, MTPN, MUC16, MUC4, MUC5B, MX1, MX2, MXI1, MXRA8, MYADM, MYH9, MYL12A, MYL12B, MZT2A, MZT2B, NAA10, NAMPT, NAPRT, NARF, NAXE, NBDY, NBL1, NCBP2, NCBP2AS2, NDRG1, NDUFA1, NDUFA12, NDUFAF8, NDUFB10, NDUFB4, NDUFB9, NDUFC2, NDUFS6, NDUFS8, NDUFV2, NECTIN2, NECTIN4, NEDD8, NEK6, NELFE, NENF, NET1, NEURL1B, NFE2L3, NHERF1, NHERF2, NICOL1, NIPSNAP2, NMB, NME1, NME4, NMRAL1, NMU, NOL7, NONO, NOP10, NOPCHAP1, NPEPPS, NPM3, NQO1, NQO2, NR2F6, NRN1, NTAN1, NTHL1, NTS, NUCKS1, NUDT1, NUDT8, NXT1, OAS3, OAT, OCIAD2, OPN3, OST4, OXLD1, P4HB, PABPC1, PAFAH1B2, PAFAH1B3, PAIP1, PAK1, PAK2, PALLD, PARP1, PCLAF, PCNA, PCSK1N, PDAP1, PDCD5, PDCD6, PDIA4, PDLIM3, PDLIM4, PDLIM5, PDLIM7, PDP1, PDXK, PDZD11, PDZK1IP1, PEG10, PERP, PFDN2, PFDN4, PFDN6, PFKL, PFKP, PGAM1, PGD, PGK1, PGM2L1, PGP, PHACTR3, PHC2, PHF14, PHLDA2, PIGS, PIGT, PIM1, PIN4, PKIB, PKM, PKP3, PLAAT3, PLAT, PLAU, PLAUR, PLEC, PLEKHJ1, PLP2, PLPP2, PLS3, PLSCR1, PLTP, PLXNB2, PMAIP1, PODXL2, POLDIP2, POLR1H, POLR2F, POLR2H, POLR2I, POLR2J, POLR2K, POMP, PON2, POP7, PPDPF, PPIA, PPIC, PPM1G, PPP1CA, PPP1CB, PPP1R11, PPP1R14B, PPP1R35, PPP4C, PRELID3B, PRRX2, PRSS22, PRSS23, PRXL2A, PSCA, PSENEN, PSMA7, PSMB2, PSMB3, PSMB4, PSMB5, PSMB8, PSMB9, PSMC1, PSMC4, PSMD11, PSMD13, PSMD2, PSMD4, PSMD8, PSME2, PSME3, PSMG3, PTBP3, PTGR1, PTGS2, PTMA, PTN, PTOV1, PTP4A2, PTTG1, PTTG1IP, PUF60, PURB, PXDN, PYCR1, QPRT, RAB11FIP1, RAB13, RAB25, RAB34, RAB5C, RAB5IF, RABIF, RAC1, RAC3, RALA, RALBP1, RALY, RAN, RANBP1, RAP2B, RBCK1, RBIS, RBM17, RBM42, RBM8A, RBP1, RCC2, RCN1, REEP3, RER1, REXO2, RGS10, RHBDD2, RHEB, RHOBTB3, RHOC, RHOD, RHOF, RHOV, RND3, RNF130, RNF141, RNF187, RNF213, RNF7, ROMO1, RP9, RPA3, RPL22, RPL27, RPL30, RPL37, RPL39, RPL39L, RPLP2, RPS11, RPS16, RPS6KB2, RRP36, RTL8A, RTL8C, RTN3, RTRAF, RUSC1, S100A10, S100A11, S100A16, S100A2, S100A4, S100A6, S100A8, S100A9, S100P, SAA1, SAA2, SACK1A, SAMD4B, SCAND1, SCCPDH, SCRN1, SDC1, SDCCAG8, SDF2L1, SEC61G, SELENOH, SERINC2, SERPINH1, SGPL1, SH3BGRL3, SH3GLB1, SIVA1, SIX1, SKA2, SKAP2, SLC12A2, SLC12A7, SLC16A3, SLC16A9, SLC25A37, SLC25A39, SLC2A1, SLC2A4RG, SLC39A4, SLC39A6, SLC52A2, SLFN5, SLIRP, SLX9, SMARCB1, SMIM22, SMIM5, SMS, SNAPIN, SNCG, SNF8, SNRNP25, SNRPB, SNRPB2, SNRPC, SNRPD1, SNRPE, SNRPG, SNX6, SOD1, SOX11, SOX4, SPATS2L, SPINK1, SPINT1, SPINT2, SPON2, SPP1, SPRR1B, SPRY1, SRD5A3, SRI, SRM, SRP9, SRPX2, SSH3, SSR4, SSRP1, SSU72, ST14, ST3GAL4, STAT1, STEAP1, STK17A, STK24, STMN1, STMP1, STOML2, STUB1, SUB1, SUMO2, SUMO3, SUN1, SUPT4H1, SVBP, SVIL, SVIP, SYNGR2, SYT12, SYT7, SYT8, TACSTD2, TAF10, TAF11, TAGLN2, TALDO1, TAP1, TAPBP, TARS1, TAX1BP1, TBCB, TCEA2, TCEAL3, TES, TFAP2A, TFDP1, TFG, TGFBI, TGIF1, TGM2, THOC7, THYN1, TIMCC, TIMM17B, TIMM50, TIMM8B, TIMP2, TK1, TLE1, TLE5, TM4SF1, TMBIM1, TMC5, TMED4, TMED9, TMEM106B, TMEM106C, TMEM123, TMEM132A, TMEM134, TMEM147, TMEM14B, TMEM14C, TMEM160, TMEM165, TMEM167A, TMEM176A, TMEM176B, TMEM183A, TMEM51, TMEM54, TMSB10, TMUB1, TNC, TNFAIP2, TNFRSF12A, TNFRSF21, TNFSF10, TNNT1, TOMM22, TOMM40, TOMM5, TOMM7, TOP2A, TP53I11, TPBG, TPGS2, TPI1, TPM1, TPM3, TPM4, TPRKB, TRAF4, TRAPPC3, TREM1, TRIM47, TRIM8, TRIO, TRIP6, TRPM4, TSC22D3, TSHZ2, TSKU, TSPAN1, TSPAN13, TSPAN15, TSPAN6, TSR3, TTC9, TTYH3, TUBA1A, TUBA1B, TUBB, TUBG1, TXN, TXNDC17, TXNL4A, TXNRD1, TYMS, UBALD2, UBE2A, UBE2C, UBE2D1, UBE2E3, UBE2F, UBE2H, UBE2I, UBE2L6, UBE2M, UBE2S, UBE2T, UBL5, UCHL3, UCP2, UFD1, UNC93B1, UPP1, UQCC2, UQCC3, UQCRH, UROS, USP14, VAT1, VEGFA, VIM, VMA21, VOPP1, VPS28, VPS72, VSTM2L, VTI1B, WDR45B, WFDC2, WIPI2, WLS, XPR1, YBX1, YDJC, YES1, YIF1A, YIF1B, YKT6, YPEL3, YWHAG, YWHAH, YWHAQ, YWHAZ, ZC3H15, ZCCHC17, ZCRB1, ZDHHC4, ZFTRAF1, ZG16B, ZMAT2, ZMIZ2, ZNF428, ZNF593, ZNF706, ZNHIT1, ZPR1

Column: 12967_2025_6243_MOESM2_ESM.xlsx-table3_cytoTRACE_genes-symbol
Genes (2477): A1BG, AAK1, AAMDC, AAMP, ABCA7, ABCC3, ABCF1, ABHD11, ABHD12, ABRACL, ABT1, ACBD3, ACBD6, ACLY, ACOT13, ACP1, ACSL5, ACTB, ACTG1, ACTL6A, ACTN1, ACTN4, ACTR2, ACTR3, ADAM10, ADAM15, ADAM9, ADAR, ADGRF1, ADIPOR1, ADISSP, ADNP, ADRM1, ADSS2, AFDN, AGPAT1, AGR2, AGRN, AGTRAP, AHCY, AHCYL1, AHDC1, AHNAK, AHR, AIMP1, AIMP2, AIP, AK2, AKR1A1, AKR7A2, AKT1, ALDOA, ALG3, ALKBH7, ALYREF, AMIGO2, AMZ2, ANAPC11, ANAPC16, ANAPC5, ANKIB1, ANKRD13D, ANKRD39, ANKRD9, ANP32B, ANPEP, ANTKMT, ANXA1, ANXA11, ANXA2, ANXA7, AOPEP, AP1M2, AP1S1, AP2B1, AP2M1, AP2S1, AP3D1, AP3S1, APEX1, APH1A, APLP2, APMAP, APP, APRT, AQP3, ARCN1, ARF1, ARF3, ARF4, ARF5, ARF6, ARFIP2, ARFRP1, ARHGAP1, ARHGDIA, ARID1A, ARID4B, ARL16, ARL2, ARL3, ARL4A, ARL6IP1, ARL6IP4, ARL6IP5, ARL8A, ARLN, ARMC10, ARMCX6, ARPC1A, ARPC1B, ARPC2, ARPC3, ARPC4, ARPC5, ARPC5L, ARPP19, ASAP1, ASPH, ASS1, ATF6B, ATG101, ATG12, ATG3, ATL3, ATOX1, ATP1B1, ATP1B3, ATP2A2, ATP5F1B, ATP5F1C, ATP5F1D, ATP5F1E, ATP5IF1, ATP5MC1, ATP5MC2, ATP5MC3, ATP5ME, ATP5MF, ATP5MG, ATP5MJ, ATP5MK, ATP5PB, ATP5PD, ATP5PF, ATP5PO, ATP6AP1, ATP6AP2, ATP6V0B, ATP6V0E1, ATP6V1D, ATP6V1E1, ATP6V1F, ATP6V1G1, ATRAID, AUP1, AURKAIP1, AVL9, AZIN1, B2M, B3GALT6, B3GAT3, B3GNT3, B3GNT7, B4GALT1, B4GALT2, B4GALT3, B4GALT5, B4GALT7, BABAM1, BAD, BAG1, BAG6, BAIAP2L1, BANF1, BATF, BAX, BBLN, BCAM, BCAP31, BCAS2, BCAS4, BCKDK, BCL10, BCL2L1, BCL2L12, BCL7B, BCL7C, BCL9L, BCR, BECN1, BEX3, BID, BIN1, BIRC2, BLCAP, BLOC1S1, BLOC1S4, BLVRA, BNIP3, BOD1, BOLA1, BOLA3, BOP1, BPTF, BRD9, BRI3, BRIX1, BRK1, BRMS1, BSG, BSPRY, BST2, BTBD2, BTBD6, BTF3, BTF3L4, BUB3, BUD23, BUD31, BZW1, BZW2, C11orf24, C11orf58, C14orf119, C19orf25, C19orf33, C19orf53, C1GALT1, C1orf122, C1orf35, C4BPA, C6orf132, C6orf62, C6orf89, C8orf33, C8orf82, C9orf78, CAB39, CACUL1, CACYBP, CALM1, CALM2, CALM3, CALR, CALU, CAMK2G, CAMK2N1, CAMLG, CAMTA1, CANT1, CANX, CAP1, CAPG, CAPN1, CAPN2, CAPNS1, CAPRIN1, CAPZA1, CAPZA2, CAPZB, CARD19, CARHSP1, CASP4, CAST, CBR1, CBX1, CBX3, CCDC107, CCDC124, CCDC137, CCDC167, CCDC34, CCDC47, CCDC6, CCDC71L, CCDC85B, CCDC90B, CCM2, CCND1, CCNI, CCNJL, CCNL2, CCNQ, CCNY, CCT2, CCT3, CCT4, CCT5, CCT6A, CCT7, CCT8, CCZ1, CD151, CD2AP, CD2BP2, CD320, CD46, CD47, CD59, CD63, CD82, CD9, CD99, CDC123, CDC26, CDC34, CDC37, CDC42, CDC42EP1, CDC42SE1, CDH1, CDIPT, CDK16, CDK4, CDK5RAP3, CDKN2A, CDKN2B, CDR2L, CDV3, CEACAM5, CEACAM6, CEBPB, CELF1, CENPB, CEP15, CERS2, CERS6, CETN2, CFAP298, CFL1, CFLAR, CGGBP1, CHCHD1, CHCHD10, CHCHD2, CHCHD3, CHCHD5, CHD4, CHLSN, CHMP1B, CHMP2A, CHMP2B, CHMP3, CHMP4A, CHMP4B, CHMP5, CHST15, CIAO1, CIAO2B, CIB1, CIRBP, CISD1, CISD2, CISD3, CKAP4, CKLF, CKS1B, CLDN10, CLDN18, CLDN3, CLDN4, CLDN7, CLIC1, CLMN, CLNS1A, CLPP, CLPTM1, CLPTM1L, CLSTN1, CLTA, CLTB, CLTC, CMAS, CMC1, CMPK1, CMSS1, CMTM3, CMTM6, CMTM7, CMTM8, CNBP, CNIH4, CNN2, CNN3, CNOT7, CNP, CNPY2, CNPY3, COA1, COA3, COA4, COA5, COA6, COA8, COASY, COIL, COL18A1, COL1A1, COMMD5, COMMD6, COMMD7, COMT, COMTD1, COPA, COPB2, COPE, COPRS, COPS6, COPS8, COPS9, CORO1B, CORO2A, COX17, COX19, COX20, COX4I1, COX5A, COX5B, COX6A1, COX6B1, COX6C, COX7A2, COX7A2L, COX7B, COX7C, COX8A, COXFA4, COXFA4L3, CPD, CPSF4, CPTP, CRABP2, CRB3, CREB3, CREB3L2, CRELD2, CRIP1, CRIP2, CRIPT, CSDE1, CSNK1A1, CSNK1D, CSNK1E, CSNK1G2, CSNK2A1, CSNK2B, CSRP1, CST3, CST6, CSTB, CTBP1, CTBP2, CTHRC1, CTNNA1, CTNNB1, CTNNBIP1, CTNND1, CTSA, CTSB, CTSC, CTSD, CTSZ, CTTN, CUEDC1, CUEDC2, CUTA, CWC15, CXADR, CXCL8, CXXC5, CYB561, CYB5R1, CYBA, CYBC1, CYC1, CYCS, CYP1B1, CYRIB, CYTH2, DAAM1, DAD1, DAP, DAP3, DARS1, DAZAP1, DAZAP2, DBN1, DBNL, DCAF12, DCAF7, DCBLD2, DCTN3, DCTPP1, DCUN1D5, DDAH2, DDB1, DDIT4, DDOST, DDR1, DDT, DDX18, DDX21, DDX27, DDX42, DDX46, DDX5, DDX52, DEK, DENND10, DENR, DERA, DERL1, DFFA, DGAT1, DGCR6L, DGUOK, DHRS11, DHX36, DKC1, DLGAP4, DMAC1, DNAJA1, DNAJB11, DNAJB6, DNAJC12, DNAJC15, DNAJC19, DNAJC2, DNAJC21, DNAJC4, DNAJC5, DNAJC7, DNAJC8, DNAJC9, DNMT1, DNPH1, DNTTIP1, DONSON, DPH3, DPM1, DPM2, DPM3, DPY19L1, DPY30, DPYSL3, DRAP1, DSG2, DSP, DSTN, DTD1, DTX2, DTX3L, DTYMK, DUS1L, DUSP10, DUSP23, DUSP6, DVL1, DVL3, DYNC1I2, DYNC2I2, DYNLL1, DYNLL2, DYNLRB1, DYNLT1, EAPP, EBNA1BP2, EBP, ECE1, ECE2, ECH1, ECHS1, ECI1, EDF1, EEF1A1, EEF1B2, EEF1D, EEF2, EEIG1, EFHD2, EFNA4, EFNA5, EGFR, EHBP1L1, EHMT2, EI24, EID1, EIF1, EIF1AX, EIF2AK1, EIF2AK2, EIF2AK4, EIF2S1, EIF2S2, EIF3A, EIF3B, EIF3D, EIF3E, EIF3F, EIF3G, EIF3H, EIF3I, EIF3J, EIF3K, EIF3M, EIF4A2, EIF4E2, EIF4EBP1, EIF4EBP2, EIF4G1, EIF4G2, EIF4H, EIF5, EIF5A, EIF5B, EIF6, ELF3, ELK3, ELOB, ELOC, ELOVL1, EMC10, EMC4, EMC6, EMC7, EMD, EMP1, ENAH, ENC1, ENDOD1, ENO1, ENSA, ENY2, EPCAM, EPHB2, EPHB4, EPN1, EPRS1, EPS8, EPS8L1, EPS8L2, ERAL1, ERBB2, ERBB3, ERCC1, ERGIC1, ERGIC3, ERH, ERI3, ERO1A, ERP29, ERRFI1, ESYT2, ETFB, ETV4, ETV6, EVA1B, EXOC7, EXOSC1, EXOSC4, EZR, F11R, FAAP20, FADD, FAM107B, FAM120A, FAM120AOS, FAM162A, FAM174C, FAM177A1, FAM222B, FAM234A, FAM241B, FAM3B, FAM3C, FAM50A, FAM89B, FARP1, FASTK, FAU, FBL, FBLIM1, FBXW5, FCGRT, FEZ2, FHL2, FIBP, FIS1, FKBP10, FKBP1A, FKBP2, FKBP3, FKBP8, FKBP9, FLAD1, FLNA, FLNB, FLOT1, FLOT2, FN1, FNBP1L, FNDC3B, FNTA, FOSL2, FOXK2, FSCN1, FSTL1, FTH1, FTL, FTSJ1, FUCA1, FUNDC2, FUS, FXR1, FXYD5, FYTTD1, G3BP1, G6PD, GAA, GADD45A, GADD45GIP1, GALK1, GALNT1, GALNT14, GALNT2, GALNT6, GAMT, GANAB, GAPDH, GCHFR, GCLC, GCSH, GDE1, GDI1, GDI2, GEMIN7, GFER, GFUS, GGCT, GGNBP2, GGTLC1, GHITM, GID8, GIPC1, GIT1, GLMP, GLO1, GLRX2, GLRX3, GLRX5, GLUL, GNA12, GNA15, GNAI2, GNAI3, GNAS, GNB1, GNB2, GNG5, GOLM1, GOLPH3, GORASP2, GOSR2, GPAA1, GPATCH4, GPCPD1, GPI, GPRC5A, GPRC5C, GPS1, GPX1, GPX4, GRB2, GRHL1, GRHPR, GRINA, GRK2, GRN, GRSF1, GSDMD, GSN, GSTK1, GSTP1, GTF2A2, GTF2E2, GTF2H5, GTF2I, GTF3A, GTF3C6, GTPBP4, GUK1, GUSB, GYG1, H1-0, H1-10, H2AC6, H2AJ, H2AZ1, H2AZ2, H2BC5, H3-3A, H3-3B, HAX1, HCFC1R1, HDAC1, HDAC2, HDGF, HDHD3, HDLBP, HEBP1, HEBP2, HES1, HES4, HES6, HEXB, HGS, HIBADH, HIF1A, HIGD2A, HIKESHI, HINT1, HINT2, HLA-A, HLA-B, HLA-C, HLA-E, HLA-F, HM13, HMBS, HMG20B, HMGA1, HMGB1, HMGB3, HMGN1, HMGN2, HNRNPA0, HNRNPA1, HNRNPA2B1, HNRNPA3, HNRNPAB, HNRNPC, HNRNPD, HNRNPDL, HNRNPF, HNRNPK, HNRNPM, HNRNPR, HNRNPU, HNRNPUL1, HNRNPUL2, HOMER3, HOXA10, HOXB7, HP1BP3, HPRT1, HRAS, HS3ST1, HSBP1, HSBP1L1, HSD17B10, HSF1, HSP90AA1, HSP90AB1, HSP90B1, HSPA5, HSPA8, HSPB1, HSPD1, HSPE1, HTATIP2, HTATSF1, HYAL2, HYOU1, IAH1, IARS2, ICA1, ICAM1, ICMT, IDH2, IDH3G, IDS, IER3, IER3IP1, IER5, IER5L, IFI16, IFI27, IFI35, IFI44, IFI6, IFITM1, IFITM3, IFNAR1, IFNAR2, IFNGR2, IFT20, IFT22, IFT25, IFT57, IGBP1, IGF2BP2, IGFBP3, IL10RB, IL13RA1, IL32, ILF2, ILK, IMP3, IMP4, IMPDH1, INF2, INTS1, IPO7, IRAK1, IRF2BP2, IRF2BPL, IRF3, IRF7, IRS1, ISCA1, ISCA2, ISG15, ISOC2, ITGA2, ITGA3, ITGAV, ITGB1, ITGB1BP1, ITGB2, ITGB4, ITGB5, ITGB8, ITM2B, ITPA, JOSD2, JPT1, JTB, JUP, KCMF1, KCNK1, KCNN4, KDELR1, KDELR2, KDELR3, KDM2A, KDM5B, KHDRBS1, KHSRP, KIAA2013, KIF5B, KLHDC3, KLHL5, KLHL7, KNOP1, KPNA2, KPNB1, KRAS, KRCC1, KRT10, KRT15, KRT17, KRT18, KRT19, KRT7, KRT8, KRT80, KRTCAP2, KRTCAP3, KTN1, KXD1, LAD1, LAGE3, LAMB3, LAMC2, LAMP1, LAMP2, LAMTOR1, LAMTOR2, LAMTOR4, LAMTOR5, LAPTM4A, LAPTM4B, LARP1, LASP1, LCMT1, LCN2, LDHA, LDHB, LEPROT, LEPROTL1, LFNG, LGALS1, LGALS3, LGALS3BP, LGALS9, LGR4, LIMD2, LIMK1, LITAF, LLGL2, LLPH, LMAN1, LMAN2, LMNA, LMNB2, LPIN2, LRATD2, LRIF1, LRP10, LRP5, LRRC42, LRRC59, LSM1, LSM10, LSM12, LSM14A, LSM2, LSM3, LSM4, LSM5, LSM7, LSM8, LSR, LTAP1, LTBP3, LTBR, LUZP1, LY6E, LYN, LYPLA1, LYPLA2, LYPLAL1, LYRM4, LZIC, M6PR, MACC1, MACROH2A1, MAD2L2, MAF1, MAFG, MAFK, MAGED1, MAGOH, MAL2, MALSU1, MANBAL, MANF, MAP2K2, MAP3K11, MAP3K13, MAP4K4, MAP7D1, MAPK13, MAPK1IP1L, MAPKAP1, MAPKAPK2, MARCKS, MARCKSL1, MARK2, MAX, MAZ, MBD2, MBOAT2, MBOAT7, MCFD2, MCL1, MCM7, MCRIP1, MCRIP2, MCTS1, MCUB, MCUR1, MDH2, MDK, MEA1, MEAF6, MED10, MED19, MED29, MED8, MESD, MEST, MET, METRN, METRNL, METTL23, METTL26, METTL27, METTL5, METTL9, MEX3A, MEX3D, MFAP2, MFF, MFSD12, MGAT4B, MGMT, MGST1, MGST3, MICAL2, MICALL2, MICOS10, MICOS13, MIDN, MIEN1, MIF, MIF4GD, MIMS2, MKKS, MKNK2, MKRN1, MLF1, MLF2, MLLT6, MLX, MLXIP, MMD, MMP14, MMP24OS, MMP7, MOB1A, MORF4L1, MORF4L2, MOSPD3, MPC2, MPG, MPLKIP, MPZL1, MPZL2, MRFAP1, MRGBP, MRM2, MROH6, MRPL10, MRPL11, MRPL12, MRPL13, MRPL14, MRPL15, MRPL17, MRPL18, MRPL20, MRPL21, MRPL22, MRPL24, MRPL27, MRPL28, MRPL3, MRPL32, MRPL33, MRPL36, MRPL37, MRPL4, MRPL40, MRPL41, MRPL42, MRPL43, MRPL47, MRPL51, MRPL52, MRPL54, MRPL55, MRPL57, MRPL58, MRPL9, MRPS10, MRPS12, MRPS14, MRPS15, MRPS16, MRPS18A, MRPS18C, MRPS21, MRPS23, MRPS26, MRPS33, MRPS34, MRPS5, MRPS6, MRPS7, MRTO4, MSI2, MSL1, MSRB2, MT-ATP6, MT-CO1, MT-CO2, MT-CO3, MT-CYB, MT-ND1, MT-ND2, MT-ND3, MT-ND4, MT-ND4L, MT-ND5, MTA1, MTAP, MTCH1, MTCH2, MTDH, MTHFD2, MTLN, MTPN, MTX1, MTX2, MUC1, MUC16, MUC4, MX1, MX2, MXI1, MXRA7, MXRA8, MYDGF, MYH14, MYH9, MYL12A, MYL12B, MYL6, MYL6B, MYOF, MZT2A, MZT2B, NAA10, NAA20, NAA38, NAA50, NABP2, NACA, NADK, NAMPT, NANS, NAP1L1, NAP1L4, NAPRT, NARF, NASP, NAXE, NBDY, NBL1, NCBP2, NCBP2AS2, NCKAP1, NCOA7, NDFIP1, NDRG1, NDUFA1, NDUFA11, NDUFA12, NDUFA13, NDUFA2, NDUFA3, NDUFA5, NDUFA6, NDUFA8, NDUFAB1, NDUFAF3, NDUFAF6, NDUFAF8, NDUFB1, NDUFB10, NDUFB11, NDUFB2, NDUFB3, NDUFB4, NDUFB5, NDUFB6, NDUFB7, NDUFB8, NDUFB9, NDUFC1, NDUFC2, NDUFS3, NDUFS4, NDUFS5, NDUFS6, NDUFS7, NDUFS8, NDUFV1, NDUFV2, NDUFV3, NECAP2, NECTIN2, NECTIN4, NEDD8, NEK6, NELFCD, NELFE, NENF, NET1, NEU1, NFE2L1, NFE2L2, NFE2L3, NFIC, NFKBIL1, NFU1, NHERF1, NHERF2, NHP2, NHSL3, NIBAN2, NICOL1, NIFK, NINJ1, NIPSNAP2, NIT2, NKAP, NKIRAS2, NMB, NME1, NME3, NME4, NMRAL1, NMT1, NOC2L, NOL7, NONO, NOP10, NOP53, NOP56, NOPCHAP1, NOSIP, NOTCH3, NPEPPS, NPLOC4, NPM1, NPM3, NQO1, NQO2, NR2F6, NRBP1, NRDC, NRIP1, NRP1, NSA2, NSFL1C, NSMCE1, NSUN5, NT5C, NT5C3A, NT5C3B, NT5DC2, NTAN1, NTHL1, NTMT1, NTPCR, NUBP2, NUCKS1, NUCLEOLIN, NUDC, NUDCD2, NUDCD3, NUDT1, NUDT22, NUDT3, NUDT4, NUDT5, NUDT8, NUMA1, NUP62, NUTF2, NXT1, OAS3, OAT, OAZ1, OCIAD2, OGFOD3, OLA1, OPN3, OPTN, ORAI2, ORMDL1, ORMDL2, OS9, OSMR, OST4, OSTC, OTUB1, OXA1L, OXLD1, P3H4, P4HB, PA2G4, PABPC1, PABPC4, PABPN1, PAFAH1B2, PAFAH1B3, PAICS, PAIP1, PAIP2, PAK1, PAK2, PAM, PANK2, PAPOLA, PARD3, PARK7, PARL, PARP1, PARP14, PARP9, PCBD1, PCBP1, PCBP2, PCNA, PCNP, PCSK1N, PCSK7, PDAP1, PDCD10, PDCD2, PDCD2L, PDCD5, PDCD6, PDE9A, PDIA3, PDIA4, PDIA6, PDLIM1, PDLIM4, PDLIM5, PDLIM7, PDP1, PDXK, PDZD11, PDZK1IP1, PEBP4, PERP, PET100, PEX16, PFDN1, PFDN2, PFDN4, PFDN5, PFDN6, PFKL, PFKP, PFN1, PGAM1, PGD, PGK1, PGLS, PGM2L1, PGP, PGRMC1, PHACTR4, PHB1, PHB2, PHC2, PHF14, PHF20L1, PHLDA2, PHLDA3, PHPT1, PIAS3, PICALM, PIGC, PIGF, PIGS, PIGT, PIGX, PIH1D1, PIM3, PIN1, PIN4, PKM, PKN1, PKP3, PLA2G1B, PLAAT3, PLAAT4, PLAU, PLAUR, PLEC, PLEKHJ1, PLGRKT, PLIN3, PLOD1, PLP2, PLPP2, PLS3, PLSCR1, PLTP, PLXNA1, PLXNB2, PMAIP1, PMEPA1, PMVK, PNKD, PNN, PNPLA2, PODXL2, POLD2, POLDIP2, POLE3, POLE4, POLR1F, POLR1H, POLR2E, POLR2F, POLR2G, POLR2H, POLR2I, POLR2J, POLR2J3, POLR2K, POLR2L, POLR3GL, POLR3K, POMP, PON2, POP7, POR, PPA1, PPCS, PPDPF, PPFIA1, PPIA, PPIB, PPIC, PPL, PPM1G, PPP1CA, PPP1CB, PPP1CC, PPP1R11, PPP1R14B, PPP1R18, PPP1R2, PPP1R35, PPP2CA, PPP2R1A, PPP2R5E, PPP4C, PPP4R1, PPP4R2, PPP6R1, PPT1, PQBP1, PRAF2, PRCC, PRDX1, PRDX2, PRDX4, PRDX5, PRDX6, PRELID1, PRELID3B, PRKRIP1, PRMT1, PRMT2, PRPF19, PRPF40A, PRPF6, PRPSAP1, PRR13, PRR15L, PRRC2A, PRRC2C, PRRG4, PRRX2, PRSS22, PRSS23, PRSS8, PRXL2A, PSAP, PSENEN, PSMA1, PSMA2, PSMA3, PSMA4, PSMA5, PSMA7, PSMB1, PSMB2, PSMB3, PSMB4, PSMB5, PSMB6, PSMB7, PSMB8, PSMB9, PSMC1, PSMC2, PSMC3, PSMC4, PSMC5, PSMC6, PSMD1, PSMD11, PSMD12, PSMD13, PSMD14, PSMD2, PSMD3, PSMD4, PSMD7, PSMD8, PSME1, PSME2, PSME3, PSMF1, PSMG1, PSMG2, PSMG3, PSMG4, PTBP1, PTBP3, PTDSS1, PTGES2, PTGES3, PTGR1, PTGS2, PTK2, PTMA, PTOV1, PTP4A2, PTPMT1, PTPN12, PTPN2, PTPRA, PTPRE, PTPRF, PTRH1, PTS, PTTG1IP, PUF60, PUM1, PURB, PXDN, PXMP2, PYCARD, PYCR1, PYURF, QPRT, R3HDM4, RAB10, RAB11A, RAB11B, RAB11FIP1, RAB13, RAB18, RAB1A, RAB1B, RAB22A, RAB25, RAB2A, RAB31, RAB34, RAB38, RAB40B, RAB4A, RAB5C, RAB5IF, RAB7A, RABAC1, RABIF, RAC1, RAC3, RACK1, RAD1, RAD21, RAD23B, RAD51C, RAI14, RALA, RALBP1, RALY, RAMP1, RAN, RANBP1, RAP2B, RARA, RASSF7, RBBP4, RBCK1, RBIS, RBM17, RBM25, RBM3, RBM39, RBM42, RBM8A, RBMX, RBMX2, RBX1, RCC1, RCC2, RCN1, RCN2, RDX, REEP3, REEP5, REEP6, RELA, REPIN1, RER1, RETREG2, RETREG3, REX1BD, REXO2, RFNG, RFXANK, RGS10, RGS19, RHBDD2, RHBDF2, RHEB, RHOA, RHOB, RHOBTB3, RHOC, RHOD, RHOF, RHOG, RHOV, RIC8A, RNASEH1, RNASEH2C, RNASET2, RND3, RNF114, RNF115, RNF126, RNF130, RNF135, RNF141, RNF181, RNF187, RNF213, RNF220, RNF5, RNF7, RNH1, RNPEP, RNPS1, RO60, ROMO1, RP9, RPA3, RPL10, RPL10A, RPL11, RPL12, RPL13, RPL13A, RPL14, RPL15, RPL18, RPL18A, RPL19, RPL21, RPL22, RPL22L1, RPL23, RPL23A, RPL24, RPL26, RPL26L1, RPL27, RPL27A, RPL28, RPL29, RPL3, RPL30, RPL31, RPL32, RPL34, RPL35, RPL35A, RPL36, RPL36A, RPL36AL, RPL37, RPL37A, RPL38, RPL39, RPL39L, RPL4, RPL41, RPL5, RPL6, RPL7, RPL7A, RPL7L1, RPL8, RPL9, RPLP0, RPLP1, RPLP2, RPN1, RPN2, RPP38, RPS10, RPS11, RPS12, RPS13, RPS14, RPS15, RPS15A, RPS16, RPS17, RPS18, RPS19, RPS19BP1, RPS2, RPS20, RPS21, RPS23, RPS24, RPS25, RPS27, RPS27A, RPS28, RPS29, RPS3, RPS3A, RPS4X, RPS4Y1, RPS5, RPS6, RPS6KB2, RPS7, RPS8, RPS9, RPSA, RRBP1, RRP36, RRP7A, RSBN1L, RSF1, RSL1D1, RSRC1, RSU1, RTF1, RTF2, RTL8A, RTL8C, RTN3, RTN4, RTRAF, RUNX1, RUSC1, RUVBL1, RWDD1, S100A10, S100A11, S100A13, S100A16, S100A2, S100A4, S100A6, S100A9, S100P, SACK1A, SACK1H, SAMD4B, SAP18, SAP30BP, SAR1B, SAT1, SCAMP3, SCAND1, SCARB2, SCCPDH, SCNM1, SCNN1A, SCP2, SCRN1, SCYL1, SDC1, SDC4, SDCCAG8, SDF2, SDF2L1, SDF4, SDHB, SDHC, SEC11A, SEC31A, SEC61A1, SEC61B, SEC61G, SEC62, SECTM1, SELENBP1, SELENOH, SELENON, SELENOS, SELENOT, SELENOW, SEMA4B, SERBP1, SERF2, SERINC2, SERINC3, SERP1, SERPINB1, SERPINB6, SERPINH1, SET, SEZ6L2, SF1, SF3B2, SF3B4, SF3B5, SF3B6, SFN, SFT2D1, SFT2D2, SFTPB, SFTPC, SGPL1, SH3BGRL3, SH3GL1, SH3GLB1, SHARPIN, SHB, SHISA4, SHISA5, SHKBP1, SIGIRR, SIGMAR1, SIKE1, SINHCAF, SIPA1, SIPA1L2, SIRT7, SIVA1, SIX1, SKA2, SKAP2, SKP1, SLC12A2, SLC12A7, SLC12A9, SLC16A3, SLC16A9, SLC25A1, SLC25A10, SLC25A3, SLC25A37, SLC25A39, SLC25A5, SLC25A6, SLC2A1, SLC2A4RG, SLC35A2, SLC35B1, SLC35B2, SLC38A10, SLC39A1, SLC39A11, SLC39A3, SLC39A4, SLC39A6, SLC39A7, SLC43A3, SLC44A1, SLC50A1, SLC52A2, SLC66A2, SLC66A3, SLC67A1, SLFN5, SLIRP, SLPI, SLX9, SMAGP, SMARCA4, SMARCB1, SMARCC1, SMARCD2, SMARCE1, SMIM12, SMIM14, SMIM15, SMIM19, SMIM22, SMIM26, SMIM29, SMIM5, SMS, SMUG1, SNAP29, SNAPIN, SNCG, SNF8, SNRNP25, SNRNP70, SNRPA1, SNRPB, SNRPB2, SNRPC, SNRPD1, SNRPD2, SNRPD3, SNRPE, SNRPF, SNRPG, SNU13, SNW1, SNX3, SNX6, SNX8, SNX9, SOD1, SON, SOX4, SP100, SPATS2L, SPCS1, SPCS2, SPG21, SPINT1, SPINT2, SPON2, SPRY1, SQSTM1, SRA1, SRD5A1, SRD5A3, SREK1IP1, SRI, SRM, SRP14, SRP19, SRP72, SRP9, SRPK1, SRPK2, SRPX2, SRRM1, SRRM2, SRSF10, SRSF11, SRSF2, SRSF3, SRSF9, SS18L2, SSB, SSBP1, SSH3, SSNA1, SSR1, SSR2, SSR3, SSR4, SSRP1, SSU72, ST13, ST14, ST3GAL4, ST6GALNAC1, STAP2, STARD10, STARD3, STARD3NL, STAT1, STAU1, STEAP1, STIP1, STK17A, STK24, STK25, STK38, STK39, STMN1, STMP1, STOML2, STRAP, STRN4, STUB1, STYX, STYXL1, SUB1, SUDS3, SUMF2, SUMO1, SUMO2, SUMO3, SUN1, SUPT16H, SUPT4H1, SUPT5H, SURF1, SURF4, SUZ12, SVBP, SVIL, SVIP, SWI5, SYAP1, SYF2, SYNCRIP, SYNGR2, SYT12, SZRD1, TACO1, TACSTD2, TADA3, TAF10, TAF11, TAF12, TAF15, TAF1D, TAF7, TAF9, TAGLN2, TALDO1, TAOK1, TAP1, TAPBP, TARS1, TATDN1, TAX1BP1, TBC1D9B, TBCA, TBCB, TBL1XR1, TCEA1, TCEA2, TCEAL3, TCEAL4, TCEAL9, TCF25, TCF3, TCIRG1, TCP1, TDG, TEAD2, TES, TFAM, TFAP2A, TFDP1, TFDP2, TFG, TGFBI, TGIF1, TGM2, TGOLN2, THOC7, THRAP3, THYN1, TIAL1, TIMCC, TIMM10, TIMM13, TIMM17A, TIMM17B, TIMM50, TIMM8A, TIMM8B, TIMM9, TIMMDC1, TIMP1, TIMP2, TIPRL, TKT, TLCD1, TLE1, TLE2, TLE5, TM2D1, TM2D2, TM4SF1, TM9SF3, TMA7, TMBIM1, TMBIM6, TMC5, TMC6, TMCO1, TMED10, TMED2, TMED3, TMED4, TMED9, TMEM101, TMEM106B, TMEM106C, TMEM120A, TMEM123, TMEM126A, TMEM126B, TMEM132A, TMEM134, TMEM141, TMEM147, TMEM14A, TMEM14B, TMEM14C, TMEM160, TMEM165, TMEM167A, TMEM179B, TMEM183A, TMEM208, TMEM219, TMEM223, TMEM230, TMEM248, TMEM258, TMEM259, TMEM41A, TMEM45B, TMEM50A, TMEM50B, TMEM51, TMEM54, TMEM59, TMEM98, TMOD3, TMSB10, TMSB4X, TMUB1, TMX2, TNC, TNFAIP2, TNFRSF12A, TNFRSF1A, TNFRSF21, TNFSF10, TNIP1, TNIP2, TNNT1, TNRC18, TOLLIP, TOMM20, TOMM22, TOMM40, TOMM5, TOMM7, TOP1, TOR1AIP2, TOX4, TP53I11, TP53I13, TP53I3, TPBG, TPD52L2, TPGS2, TPI1, TPM1, TPM3, TPM4, TPR, TPRA1, TPRKB, TPT1, TRA2B, TRADD, TRAF4, TRAF7, TRAM1, TRAPPC3, TRAPPC4, TRAPPC6A, TRIM2, TRIM28, TRIM47, TRIM56, TRIM8, TRIO, TRIOBP, TRIP6, TRIR, TRMT10C, TRMT112, TRMT6, TRPT1, TSC22D3, TSC22D4, TSEN34, TSEN54, TSG101, TSKU, TSLIG1, TSN, TSPAN1, TSPAN13, TSPAN15, TSPAN17, TSPAN3, TSPAN6, TSPO, TSR3, TSSC4, TSTD1, TTC1, TTC3, TTC9, TTYH3, TUBA1B, TUBA1C, TUBA4A, TUBB, TUBB4B, TUBG1, TUFM, TUG1, TUSC2, TWF1, TWF2, TXN, TXNDC12, TXNDC17, TXNDC9, TXNL1, TXNL4A, TXNRD1, TYMP, U2SURP, UAP1, UBA1, UBA2, UBA52, UBALD2, UBC, UBE2A, UBE2B, UBE2D1, UBE2D2, UBE2D3, UBE2E3, UBE2F, UBE2H, UBE2I, UBE2J1, UBE2J2, UBE2K, UBE2L3, UBE2L6, UBE2M, UBE2N, UBE2Q1, UBE2R2, UBE2S, UBE2T, UBE2V2, UBE2Z, UBL5, UBQLN1, UBXN1, UBXN4, UBXN6, UCHL3, UCP2, UFC1, UFD1, UFM1, UGCG, UGP2, UHMK1, UNC119, UNC93B1, UPF3A, UPP1, UQCC2, UQCC3, UQCR10, UQCR11, UQCRB, UQCRC1, UQCRFS1, UQCRH, UQCRQ, UROS, USP14, USP22, UXT, VAMP3, VAMP5, VAMP8, VAPA, VARS1, VAT1, VBP1, VCF1, VCP, VDAC1, VDAC2, VEZF1, VEZT, VGLL4, VIM, VKORC1, VKORC1L1, VMA21, VMP1, VOPP1, VPS25, VPS26B, VPS28, VPS29, VPS37B, VPS41, VPS72, VSTM2L, VTI1B, VWA1, WASF2, WASL, WDR1, WDR26, WDR45, WDR45B, WDR46, WEE1, WFDC2, WIPF2, WIPI2, WNK1, WRNIP1, XIAP, XPR1, XRCC5, XRCC6, XRN2, XTBD1, YBX1, YBX3, YDJC, YES1, YIF1A, YIF1B, YIPF2, YIPF3, YIPF4, YKT6, YPEL3, YTHDF1, YTHDF2, YWHAB, YWHAG, YWHAH, YWHAQ, YWHAZ, YY1, ZC3H15, ZCCHC17, ZCRB1, ZDHHC12, ZDHHC18, ZDHHC4, ZDHHC9, ZFAND2A, ZFAND3, ZFAND6, ZFP36L1, ZFP36L2, ZFTRAF1, ZFYVE21, ZG16B, ZKSCAN1, ZMAT2, ZMIZ2, ZNF146, ZNF148, ZNF207, ZNF32, ZNF358, ZNF414, ZNF428, ZNF511, ZNF580, ZNF593, ZNF706, ZNFX1, ZNHIT1, ZNHIT3, ZNRD2, ZPR1, ZYX
